Source: Rummagene, which extracts columns of genes from supplementary tables. Genes are given as human symbols even where the study used another organism, and not in the table's order.

Genes (73): ACE, ADAM33, ADRB2, CCL2, CCL5, CCN6, CCR3, CCR5, CD3D, CD40LG, CIITA, CRH, CSF2, CTLA4, CTSV, CXCL8, CYP19A1, DDR1, ESR1, FAS, FCRL3, FGF1, GSTM1, GSTP1, GSTT1, GZMB, IFNA1, IFNG, IL10, IL13, IL15, IL18, IL1A, IL1B, IL1R1, IL1RN, IL2, IL3, IL4, IL4R, IL5RA, IL6, IRF1, IRF2, LTA, MBL2, MEFV, MICA, MIF, MS4A2, MTHFR, MTR, MTRR, NFKBIL1, NOD2, PRF1, PRL, PSTPIP1, PTPN22, PTPRC, SELP, SH2D2A, SLC11A1, SLC26A2, SUMO4, TGFB1, TLR4, TLR9, TNF, TNFRSF1A, TNFRSF1B, TRAF1, UNC13D
Column: 1546-0096-6-11.nxml--Marker
Caption: The same variant has been found to be associated with RA in a meta-analyses [6**5**]  Examples of genes associated with multiple autoimmune diseases:CTLA4PTPN22PDCD1TNFASLC11A1IL-6IL-1AMIFSTAT4IL-2RACCR5IL23R

Genes (11): CCR5, CTLA4, IL1A, IL23R, IL6, MIF, PDCD1, PTPN22, SLC11A1, STAT4, TNF
Column: 1546-0096-6-11.nxml--Gene

Paper: PMC2515830
